Source: Rummagene, which extracts columns of genes from supplementary tables. Genes are given as human symbols even where the study used another organism, and not in the table's order.

Genes (10): CAMK1D, DZANK1, GALNT17, GAS2, NCKAP5, OPCML, RFX8, SEMA6A, SPATS2L, TAFA1
Column: v1.xml-Table_2-Gene

Paper: PMC5916321
